Paper: PMC12033582
Gene lists read by software from the paper's tables and supplementary files (Rummagene). Names were converted to human gene symbols, whatever the organism studied; row order is not kept.

Column: sj-pdf-1-imr-10.1177_03000605251328301.pdf-0-DNMT1
Genes (8): DNMT3B YBX1 NSUN5 NSUN2 NSUN3 NSUN4 DNMT3A NSUN6
